Gene lists read by software from the paper's tables and supplementary files (Rummagene). Names were converted to human gene symbols, whatever the organism studied; row order is not kept.

Genes (24): ALB, SAA4, CETP, PON3, APOA2, APOM, LCAT, SAA1, APOL1, APOE, APOA4, APOC2, APOA1, APOC3, APOB, PON1, SLC25A6, PLTP, APOF, APOC1, APOD, APOC4, SERPINA1, MRS2
Column: media-1.docx-2-Protein; media-1.docx-3-Protein

Paper: PMC12621738
